Paper: PMC8519945
Source: Rummagene, which extracts columns of genes from supplementary tables. Genes are given as human symbols even where the study used another organism, and not in the table's order.

Column: 41598_2021_99352_MOESM2_ESM.xlsx-Table_S3_-_AD_risk_genes-Supplementary_Table_S3_Predicted_AD_risk_genes
Caption: the past decade, GWAS revealed a large number of AD-associated genetic loci (Supplementary Fig. **S1**)  Supplementary Tables
Genes (341): PROX1 AZGP1 ALOX12 TTPA ACE C4A RPS27A DLC1 RAB1A HERC2 PMAIP1 SLC25A13 NR1H3 MSX2 HINT1 NOTCH4 SPPL2A PCSK6 RPS6KA2 FNBP1L IL19 PDCL3 RPS27L BCAS3 IQGAP2 PTPRF TBC1D20 PBK RELB STX4 DDX41 TFEB HSPA1A CDH13 UGT1A1 B3GAT3 APOC1 GGH GRB2 LTF MMP3 COL18A1 C4BPA IL17RD ABCG1 CX3CR1 SPARC SNX1 EXOC4 NMT1 MAPK12 AP2A2 OSBPL7 ATXN3 PSMB8 USP6 TENM4 QPCTL USP10 PDPK1 TNFRSF10B LINGO1 ADNP KEL MLC1 CRIPTO STYX PTPRG FANCD2 PSMC3 TMED9 CLN6 TRIM37 ADAM10 EIF4E ARSA COL4A3 ADRA1A PIAS1 TTN ALDH1A2 SH3RF1 STX1B CEP85 PTK2B PTPRJ CHEK1 CYCS IRF7 APOM HMGA2 PDLIM7 ATF6B PJA2 C4BPB PHB1 TIAM2 CASP4 SPPL2C ERO1A CD46 TMPRSS6 C2 ERBB3 NDUFS3 PTPN1 MAP3K1 GNG3 RPTOR NFIB GPC2 AURKA SYNJ1 CNTN1 KIF5B PTPRZ1 NCF4 MARK4 TMEM259 MAP2K5 FNIP1 RNF40 C4B CDK5RAP3 CBLC SQSTM1 PRICKLE1 BCL3 HLA-DRA ZYX PSMC6 STK11 LIMS2 IL1RAP TREM2 ATP2B2 CD55 PICALM CDC73 AICDA SGK1 APOC2 FGB FLNB MAPT BAG6 NSF UBXN1 CCR5 IL2RB MALT1 PLD2 WDR1 ADCY8 BSG CD34 PRKRA FGG SLC35A1 SREBF2 CSNK2B RELN HBEGF PROC GLRA1 KRAS CLU GNMT PSMB9 SPRED2 ESCO2 SNX6 LRP4 ZAP70 SERINC5 TP53INP1 LMTK2 EEF2K ASIP ARF4 VHL SYNGAP1 CASP12 CDC50A TFR2 DEAF1 FGF10 TRIM72 PCOLCE LAMTOR4 SHANK2 PAK2 FOLH1 ANGPT4 PLCG2 VPS13A CDKAL1 CCT8 CANX BRSK2 ARL6IP5 ERCC3 CSF1 PAX2 USP21 SCIN GH1 MEF2C CUL7 SGK3 SH3BGRL3 PDGFA MAML1 ERCC2 PDE3B B4GALT7 ABCA7 SYTL2 PDGFRA TESC EDEM2 AKAP13 SUMO2 B4GALT3 ADAMTS4 SKOR1 RNF6 PACSIN3 GRIN1 CDH3 TF ABCA1 MAP3K2 APOE COL25A1 IRAK2 HSPG2 SLITRK1 CSF2 CAMK4 PYCARD ATP5F1C FGA CCR1 NSMF FMN2 DUOX1 LIMD1 PCSK5 AHCY HDAC9 SORD RAD50 DLG2 TRIP6 AGER CTBS PSMC5 ADCY10 MPZ SPHK2 RIC1 DYNC2H1 CRHR1 FGF22 RNF43 PDE1A CFB CSF2RB CR1 JPH3 ATM HMGB2 KAT8 ULK1 PCID2 WAC DUSP3 TIMP2 A2M HSPA1B RHBDF1 PRSS8 RPSA RAPSN DAB1 CSNK2A1 TMC8 USP8 GPR68 ADPRHL1 TGFB2 MECOM EPHA1 CD2AP DISC1 WEE2 SIK1 DGKD GANAB RRAS2 ITSN2 CHID1 STRADA CTNNA2 FARP1 CHRNB2 SORL1 F2R SNX9 BIN1 ENO3 NME8 CYP2D6 BAX RORA CALM3 CNTNAP2 MSH2 PDE9A APH1B CCR2 MUSK PLCG1 FCER1G CYTH2 ELMO1 IL6R EIF2B1 INPP5D CST3 NRG3 EPHB1 NMB CDH1 TOLLIP DHFR TSPAN15 CASP7 IL3 RBCK1

Column: 41598_2021_99352_MOESM2_ESM.xlsx-Table_S6_-_DEGs-Unnamed_8
Caption: the past decade, GWAS revealed a large number of AD-associated genetic loci (Supplementary Fig. **S1**)  Supplementary Tables
Genes (64): CDH13 GNG3 COL25A1 LIMS2 GRB2 EPHA1 ENO3 FOLH1 SLC25A13 HMGB2 STX1B CDH3 PTPRF SLC35A1 ALDH1A2 ELMO1 STRADA PRICKLE1 DAB1 PDE1A AGER CALM3 PTK2B FANCD2 CDK5RAP3 CLN6 KEL PJA2 ARF4 RNF43 ATP2B2 CSNK2A1 SH3RF1 QPCTL TRIM37 HINT1 MAPT ATP5F1C SYTL2 DLG2 AP2A2 PSMC3 CHRNB2 LINGO1 SPRED2 NRG3 SHANK2 TRIM72 SLITRK1 CYCS GPR68 EIF4E PTPRJ NSF CNTNAP2 MEF2C HDAC9 GGH RAB1A ACE MSH2 NDUFS3 DUOX1 SYNJ1

Column: 41598_2021_99352_MOESM2_ESM.xlsx-Table_S6_-_DEGs-Unnamed_15
Caption: the past decade, GWAS revealed a large number of AD-associated genetic loci (Supplementary Fig. **S1**)  Supplementary Tables
Genes (5): CAMK4 SKOR1 CST3 APOE CTBS

Column: 41598_2021_99352_MOESM2_ESM.xlsx-Table_S7_-_Risk_variants-Supplementary_Table_S7_Predicted_AD_risk_variants
Caption: the past decade, GWAS revealed a large number of AD-associated genetic loci (Supplementary Fig. **S1**)  Supplementary Tables
Genes (109): SYNJ1 CDK5RAP3 MAP2K5 MAPT ADRA1A VPS13A RPSA PDGFRA B4GALT3 ATF6B PCOLCE SNX6 TRIP6 SUMO2 APOE JPH3 CST3 STX1B TFR2 NOTCH4 CD2AP FNIP1 EPHA1 CHRNB2 FGG PSMB8 USP6 RELB PSMC5 TTPA PRICKLE1 KIF5B STRADA IQGAP2 ACE IL6R DDX41 FARP1 SH3RF1 SYTL2 PMAIP1 GLRA1 MEF2C RAD50 SPARC MARK4 PTPN1 SNX1 CTBS APOC1 MAML1 FLNB COL18A1 CCR5 F2R BIN1 PACSIN3 CDH1 CSF1 BCL3 PTPRF C4B STX4 CANX KAT8 HLA-DRA PTK2B RAB1A C4A CSF2 COL25A1 LAMTOR4 ABCA1 GANAB PICALM PTPRJ LIMS2 CDKAL1 RAPSN RRAS2 ITSN2 GPC2 SPPL2C USP21 CRHR1 SGK3 ADAM10 GH1 HSPG2 CDH3 NSF CFB NMT1 PLCG1 ASIP OSBPL7 ERCC3 SKOR1 ERO1A AZGP1 ELMO1 TF IL3 ABCA7 SLC25A13 ENO3 SREBF2 SPHK2 RNF40

Column: 41598_2021_99352_MOESM2_ESM.xlsx-Table_S8_-_Synapse_eQTL-Unnamed_3
Caption: the past decade, GWAS revealed a large number of AD-associated genetic loci (Supplementary Fig. **S1**)  Supplementary Tables
Genes (12): FLNB CDK5RAP3 MAPT HSPG2 ACE ABCA7 ITSN2 SPPL2C CDH3 SKOR1 OSBPL7 MAP2K5

Column: 41598_2021_99352_MOESM2_ESM.xlsx-Table_S9_-_Training_gene_list-Supplementary_Table_S9_Gene_sets_for_training
Caption: the past decade, GWAS revealed a large number of AD-associated genetic loci (Supplementary Fig. **S1**)  Supplementary Tables
Genes (98): NGF NAE1 GDNF NPY GRIN2B MAPT CDK5 DNM1L CALHM1 CAT PRNP CYP2D6 ACHE CTSB EPHA1 MT3 IL1A MAOB NRGN UBQLN1 ADAM10 IL1B A2M ABCA7 PSEN2 ARC IDE CR1 GRIN2A MME SNCB ACE APP GFAP HMOX1 TARDBP TNF BACE1 ESR1 APBB1 TFCP2 RCAN1 CHAT PPARG BLMH APOE TREM2 APLP1 SLC6A4 UCHL1 DYRK1A S100B PSEN1 PICALM APH1A CALM1 CLU LRP1 APLP2 APBB2 BACE2 NCSTN CASP3 MAPK3 DPYSL2 INS CTSD CYCS SORL1 KCNIP3 APBA2 CRH RELN MS4A4A APBA1 SYP EXOC3L2 OGT BIN1 CST3 VSNL1 PLD3 BDNF BCHE CD33 SERPINA3 ITM2B VLDLR DHCR24 CYP46A1 PSENEN HSD17B10 ADAM17 UBB DBN1 GSK3B SNCA CASP9

Column: 41598_2021_99352_MOESM2_ESM.xlsx-Table_S9_-_Training_gene_list-Unnamed_5
Caption: the past decade, GWAS revealed a large number of AD-associated genetic loci (Supplementary Fig. **S1**)  Supplementary Tables
Genes (219): CALM2 CIB1 SORCS1 MSR1 DCX CD40 SLC4A1 ELANE GSAP SLC30A6 AIF1 CTNNB1 SLC1A2 CD2AP PAXIP1 IGF1R NQO1 MS4A6E ITGAM HM13 NTS AGER GAP43 RAB5A ABCA1 NPS HTR1F ZCWPW1 CSTB GSK3A FYN NOS1 TAC1 ALB PARK7 FURIN CALM3 RTN4 INPP5D ENO1 GAPDHS ENO2 SYN1 SIRT1 SOD1 SLC18A3 KLC1 AMFR PYY GAB2 KIAA1217 ECE2 MAOA SLC6A3 FPR2 GGA1 GRIA1 HTR7 PTGS2 SQSTM1 PRKN KAT5 PLAU SOD2 IGF1 IGF2R MAPK1 SDF4 TF PCDH11X ADAM9 TPI1 NTRK1 CASP6 TTR ABCA7 GAL ADNP GLRX MS4A4E MAPK8 PCSK1N LRRK2 FGF2 SNAP25 REG1A COX5A MMP9 TSPO GAPDH SLC17A7 ADAM10 NGFR HRH3 ABCA2 GRIA2 MT-ND1 NTRK2 TNK1 SNAP91 IAPP MAP1B HTT PTPA ATP5F1A SNCG GRM5 CDK5R1 SPICE1 BCL2 SERPINE2 LDLR PI4K2A CLSTN1 FOS OLR1 YWHAQ OPA1 TOMM40 LRP8 PPIF APCS GOLGA6L2 RILPL1 CA4 GATA1 DOCK3 IRS1 MTOR COL25A1 APOC1 APOD F2 ECE1 EIF2S1 APH1B DUSP26 MAP2 NOS3 MS4A6A BPTF ADAMTS2 IL6 HTR6 CHRNB2 MPO NOTCH1 HFE CDR2 PHF1 HTR4 CREB1 WWC1 JUN CHRNA7 MAPK14 NFE2L2 TNFRSF1A SLC30A4 EIF2AK2 ACTB CDSN SLC6A13 GRN SLC2A4 PITRM1 IGF2 BAX CHRNA4 ALOX5 FSIP1 INSR AKT1 VEGFA ESR2 NRG1 TYROBP VDAC1 IL10 NME8 ADD3 SLC6A12 PREP GSN CFL1 SLC30A3 PIN1 SMUG1 RTN3 TYMS GGA3 MEOX2 C9orf72 SORT1 TFAM DLG4 NEFH CTSS GRIN2C PSEN2 LEP APBB3 CASP12 HSPA5 CHI3L1 QPCT SST DDIT3 CASP2 MT-ND2 TM2D1 CAST TPP1 MTHFR GPC1 HTR1A CCL2 GRIN1 HTR2A
